Source: Rummagene, which extracts columns of genes from supplementary tables. Genes are given as human symbols even where the study used another organism, and not in the table's order.

Genes (24): B3GAT1 CCL18 CCL28 CCR1 CCR3 CD163 CD38 CD4 CD8A CX3CR1 CXCL13 CXCL2 CXCL9 CXCR3 CXCR4 CXCR5 CXCR6 HAVCR2 IL22 IL6 MRC1 NCAM1 PTPRC VEGFA
Column: fimmu-13-1018256.nxml--Type_of_immune_cells_markers

Paper: PMC9684707
